Gene lists read by software from the paper's tables and supplementary files (Rummagene). Names were converted to human gene symbols, whatever the organism studied; row order is not kept.

Genes (27): ACAA2 ALDH3A1 ACADS ACADL ACSL5 ACSL1 ALDOA ACOX1 ACAT2 ACAA1 ALDH9A1 AADAT ACADM ACOT2 ACADVL ACOT8 ACSS1 ACSL4 ADH1C ACSM3 ACO2 ADIPOR2 ALDH1A1 ADSL ADH7 ALDH3A2 ALAD
Column: JCTH-14-842-s001.docx-0-Supplementary_Table_1_Lipid_metabolism-related_genes

Genes (27): APEX1 CRYZ CYP4A11 BMPR1B CYP4A22 AUH CD1D AOC3 CPT1A CRAT CA4 BCKDHB CBR3 BPHL CA6 CIDEA CPOX D2HGDH DECR1 CD36 CEL CBR1 CYP1A1 CA2 AQP7 BLVRA CPT2
Column: JCTH-14-842-s001.docx-0-Supplementary_Table_1_Lipid_metabolism-related_genes_1

Genes (27): GPD2 GPD1 G0S2 EPHX1 DLST ECHS1 ENO2 ECI1 ERP29 ECH1 FASN EHHADH DHCR24 GLUL ECI2 FH ETFDH GCDH FABP2 ENO3 ELOVL5 DLD FMO1 GAPDHS GABARAPL1 GAD2 FABP1
Column: JCTH-14-842-s001.docx-0-Supplementary_Table_1_Lipid_metabolism-related_genes_2

Genes (27): HPGD IDH3B KMT5A H2AZ1 HSD17B7 HSP90AA1 IDI1 IDH3G HSDL2 HMGCS1 HSD17B4 HSPH1 HSD17B10 GSTZ1 HSD17B11 HADHB HCCS HMGCS2 HMGCL LDHA HIBCH HADH INMT HAO2 IL4I1 IDH1 GRHPR
Column: JCTH-14-842-s001.docx-0-Supplementary_Table_1_Lipid_metabolism-related_genes_3

Genes (27): PPARA METAP1 MGLL ME1 MDH1 MDH2 MCEE PSME1 PTS MIF MIX23 MLYCD PTPRG NBN PDHB PCBD1 LGALS1 RAP1GDS1 PDHA1 MAOA PRDX6 NSDHL OSTC ODC1 NCAPH2 NTHL1 LTC4S
Column: JCTH-14-842-s001.docx-0-Supplementary_Table_1_Lipid_metabolism-related_genes_4

Genes (22): UBE2L6 REEP6 S100A10 SERINC1 RETSAT UROD SMS SUCLG2 RDH16 SUCLA2 TDO2 UGDH UROS RDH11 TP53INP2 YWHAH SDHA SLC22A5 SDHC VNN1 SDHD SUCLG1
Column: JCTH-14-842-s001.docx-0-Supplementary_Table_1_Lipid_metabolism-related_genes_5

Paper: PMC13558245
